Paper: PMC6672024
Source: Rummagene, which extracts columns of genes from supplementary tables. Genes are given as human symbols even where the study used another organism, and not in the table's order.

Column: supp_mcs.a004184_Supplemental_Tables.docx-0-Gene
Caption: Supplemental Material
Genes (43): SELENON, DAG1, FKRP, PLEC, ANO5, TNNT1, DMD, TCAP, DNAJB6, DYSF, TPM3, ACTA1, KLHL40, TTN, CFL2, MYOT, FLNC, EMD, NEB, CRYAB, BIN1, SGCA, BAG3, POMT2, SGCD, SGCB, SGCG, FKTN, LMNA, TRIM32, CAPN3, LDB3, MTM1, DES, MYH7, FHL1, TPM2, CRPPA, DNM2, POMGNT1, CAV3, RYR1, POMT1
